Gene lists read by software from the paper's tables and supplementary files (Rummagene). Names were converted to human gene symbols, whatever the organism studied; row order is not kept.

Genes (24): ABCC1, ABCC2, ADORA1, ADORA2A, AHR, AKR1B1, ALOX15, ALOX5, CREB1, CYP19A1, CYP1A1, CYP2B6, CYP2C19, CYP2C9, CYP2E1, EGFR, ESR1, FABP12, FDFT1, IGF1R, INSR, LPA, MAPK10, MAPK14
Column: medi-102-e32823.nxml--Target
Caption: good binding and reliable interactions with the core protein targets, as shown in Table **4**  Six Compounds from GF-FF for Virtual Docking of CA TargetsEGFRCYP2E1CREB1CYP19A1PTGS2PPARGPPARAESR1MMP9MAPK14MAPK8PLG

Genes (24): MAPK8, MAPK9, MAPT, MMP12, MMP13, MMP2, MMP3, MMP9, MPO, NOX4, NR1H2, NR1H3, PLA2G1B, PLG, PPARA, PPARD, PPARG, PRSS1, PTAFR, PTGS1, PTGS2, SHBG, SLC5A1, XDH
Column: medi-102-e32823.nxml--Target_1

Genes (12): CREB1, CYP19A1, CYP2E1, EGFR, ESR1, MAPK14, MAPK8, MMP9, PLG, PPARA, PPARG, PTGS2
Column: medi-102-e32823.nxml--Name; medi-102-e32823.nxml--Compound_Target

Paper: PMC9936039
